Paper: PMC5793207
Gene lists read by software from the paper's tables and supplementary files (Rummagene). Names were converted to human gene symbols, whatever the organism studied; row order is not kept.

Column: genes-09-00056.nxml--Gene_symbol
Caption: kit (Thermo scientific), according to the manufacturer’s instructions. The expression of the top DEGs (**Table 1**)  The top 5 up- and down- regulated genes with confirmed biological functionEIF1AYUTYUSP9YRPS4Y1DDX3YSERPINA3MYOTS100A8FCN3CD163
Genes (10): UTY, DDX3Y, USP9Y, RPS4Y1, MYOT, EIF1AY, SERPINA3, CD163, S100A8, FCN3
